Paper: PMC6500973
Gene lists read by software from the paper's tables and supplementary files (Rummagene). Names were converted to human gene symbols, whatever the organism studied; row order is not kept.

Column: EMBR-20-e45766.nxml--Protein
Caption: further confirm the SWI/SNF binding of normal and oncogenic FET proteins, we used a BRG**1**  Summary of SWI/SNF components as well as FET proteins (wild‐type and fusion oncoproteins) in the bound fraction after BRG1 Co‐IP of MLS 402‐91, MLS 2645‐94, EWS TC‐71, and EWS IOR/CAR, after DDIT3 Co‐IP of MLS 402‐91 and after FLI1 Co‐IP of EWS TC‐71 as verified by mass spectrometry (MS), and by immunoblot (IB) for key proteins. Note that some SWI/SNF components are represented by one of several alternative variants, for example BAF45A‐D. Lists of peptides for each mass spectrometry hit are shown in Tables EV2 and EV3MLS 2645‐94SMARCA4SMARCA2BAF250ABAF250BBAF200SMARCC2SMARCC1SMARCD1SMARCD2SMARCD3SMARCE1SMARCB1ACTL6AACTL6BPHF10DPF1DPF3DPF2PBRM1SYTTLSEWSTAF2NTLS‐CHOP
Genes (22): SMARCD3, SMARCA4, PHF10, SMARCC1, ARID1B, DPF2, SMARCA2, TAF15, PBRM1, ACTL6B, SMARCC2, ARID1A, ACTL6A, SMARCD2, FUS, DPF3, ARID2, SMARCE1, SMARCD1, SS18, EWSR1, SMARCB1

Column: EMBR-20-e45766.nxml--Alternative_name
Genes (21): SMARCE1, SMARCD2, DPF1, PHF10, SMARCC1, ARID1B, TAF15, DPF3, SMARCA4, PBRM1, SMARCD1, SMARCB1, ARID2, EWSR1, FUS, DPF2, SMARCD3, SMARCC2, ACTL6A, SMARCA2, ACTL6B
